Paper: PMC12464169
Gene lists read by software from the paper's tables and supplementary files (Rummagene). Names were converted to human gene symbols, whatever the organism studied; row order is not kept.

Column: 41598_2025_17885_MOESM1_ESM.pdf-2-429_sig_DEGs
Genes (57): ATF3, ATP5MC3, BTG2, CACYBP, CCNL1, CCT3, CFH, CLK1, COX7B, CST3, CTSZ, CYP27A1, DCLRE1C, EHD4, EIF1AY, EIF2S2, EIF6, FNBP1, GLUL, GPR34, HCK, HSPA5, HSPD1, HSPE1, IER5, IL1RN, IL6R, LAMP2, MAFB, MRC1, MRPS14, MRPS28, NEURL3, NIBAN1, NOP58, NR1H3, PEA15, PLTP, PSMA7, PSMB7, PSMD14, RAMP1, RBM3, RBM39, RGS2, S100A10, SAT1, SERINC3, SET, SLC25A5, SSR4, ST8SIA4, TAGLN2, TIMM17A, TSC22D3, TUBB4B, ZBP1

Column: 41598_2025_17885_MOESM1_ESM.pdf-3-PSMB4
Genes (66): ABCA1, ACTB, ALDH2, ARPC1B, ATP5PB, BOLA3, CAPG, CCL24, CCT7, CD163, CHCHD2, CLEC4D, CLEC6A, COPS6, CYCS, DNAJA1, DYNLL1, EBNA1BP2, EIF3B, EIF3I, ENO1, FOSB, GAPDH, HSPH1, ISG15, JUN, KLF4, LAP3, LILRA5, LRP6, MCL1, MDH2, MRPL20, MRTO4, MXD4, NDUFB6, PDIA4, PEBP1, PGD, PHB2, PLA2G2D, PLIN2, PNRC1, PRDX1, PSMA5, PSMB2, PSMC2, PTPRO, RAN, RPS6, SEC61B, SMIM14, SRM, TIPE2, TMCC1, TMEM176A, TMEM176B, TPI1, TUT4, TXN, TXNIP, UBC, UBE2M, VCP, VPS29, YBX3

Column: 41598_2025_17885_MOESM1_ESM.pdf-4-APOE
Genes (66): ABRACL, ADAM8, ALDOA, APRT, ARHGAP45, ATP2B1, ATP5F1B, BAX, CALR, CCT2, CEBPA, CHP2, CITED2, COTL1, CSTB, DDX39A, FBL, FCGRT, GAS6, GLRX3, HPGD, HSP90B1, IER2, IFNGR1, IRF7, JUNB, JUND, KLF2, LDHA, LPL, LYL1, MAN2B1, MIF, MRPL17, MRPL54, MSR1, NDUFA12, NDUFAB1, NRP1, PA2G4, PDCD5, PLAUR, PPA1, PPP1R15A, PRMT1, PSMA1, PSMC4, PSMD13, PSMD7, PYCARD, RGS10, RNH1, RPS19, RWDD1, SLCO2B1, SNRPA1, SNRPD3, TALDO1, TBCB, TIMM13, TM6SF1, TOMM20, TOMM40, YPEL3, ZFHX3, ZFP36

Column: 41598_2025_17885_MOESM1_ESM.pdf-5-PSMD6
Genes (66): ADAP2, ATP5MC1, BCL2A1, C1QBP, CCL13, CCL2, CCL5, CCT4, CLEC10A, COX5A, COX7A2, CPD, CTSH, CX3CR1, EIF4A1, EIF5A, ESD, H2AZ2, HEXA, HIGD1A, HINT1, HNRNPAB, HSPA8, IGFBP4, IL10RA, ITM2B, KCTD12, LGALS3, LRRC59, LTC4S, MANF, MMP14, MRPL52, NHP2, NME1, NPM1, NUDCD2, PFN1, PKM, PMP22, PNO1, PNP, PPIA, PSMA4, PSMB3, PSMB5, PSMB6, PSMC6, PSMD11, PSME2, REXO2, RNASE4, RPL14, RPL4, RPS27L, RPSA, SEC61G, SLC35B1, SSH2, TENT5A, TF, TKT, TPT1, UQCRC1, UQCRQ, VDAC2

Column: 41598_2025_17885_MOESM1_ESM.pdf-6-PSMC5
Genes (66): ABCA9, ACTG1, ATP5PO, BTF3, CCT5, CCT8, CD83, CDKN1A, COX7A2L, CRELD2, CYC1, DDX5, DNAJB11, DUSP1, EEF1E1, EIF2S1, ERH, F13A1, FCHO2, FOS, GLRX, HFE, HIGD2A, HSP90AA1, HSP90AB1, JPT1, KLF6, LGALS1, LGALS3BP, LIFR, LY86, MEF2C, MRPL12, MRPL18, MYL12B, NDUFA11, NDUFS4, NFKBIZ, P4HB, PDIA6, PLD4, PSMA2, PSMA3, PSMA6, PSMB1, PSMB8, PSMD12, PSMD2, RANBP1, RHOB, RPL36AL, RPS2, SDF2L1, SELENOP, SMAGP, SMDT1, SOD2, SRSF7, ST3GAL6, TCP1, TIMP2, TSPO, TUBA1B, TUBB, UQCRB, ZFP36L1

Column: 41598_2025_17885_MOESM1_ESM.pdf-7-ZFP36L2
Genes (66): ADRB2, AHNAK, AKAP13, ALAS1, ANG, ANXA2, ASS1, BANF1, CCDC86, CCN1, CFL1, CFP, CH25H, CLTC, CNDP2, COXFA4L3, CSF1R, CTSF, CXCL10, EEF1G, EGR1, EHD1, ENTPD1, FABP5, FN1, FOLR2, FTH1, GDA, GNA12, H1-2, HPGDS, HSPA9, IFI16, IFITM2, IGF1, IL1B, ITGAM, ITGAX, LGALS9B, LMNA, LY6E, MAF, MAP3K8, MS4A6A, MSRB1, NFKBIA, NR3C1, PGAM1, PILRA, PPP1R14B, PRDX5, PSMB10, RTP4, RUNX1, SDC4, SEMA4A, SNRPD1, STAB1, STK17B, TCF4, TCIM, TGFBR2, TREM2, UNC93B1, VIM, WWP1

Column: 41598_2025_17885_MOESM1_ESM.pdf-8-ARG1
Genes (36): ACOD1, AKR1B10, C3, CCL17, CCL4, CCND2, CD14, CD72, CD74, CLEC4E, CLEC4M, CXCL13, HLA-DQA1, HLA-DQB1, HLA-DRB5, HMOX1, IFITM3, IL1A, IRF8, LSP1, LYVE1, MARCO, NR4A1, OSM, PLAC8, RGS1, RPL9, RSAD2, S100A4, S100A6, SLC7A11, SOCS3, SPP1, STAT1, TGFBI, ZMYND15
